Source: Rummagene, which extracts columns of genes from supplementary tables. Genes are given as human symbols even where the study used another organism, and not in the table's order.

Genes (12): FAU, HTR1E, RPS13, RPS16, RPS17, RPS18, RPS21, RPS23, RPS25, RPS28, RPS29, RPS5
Column: 12934_2018_908_MOESM1_ESM.docx-0-Page
Caption: 2, VioA belongs to the B2-2 clade [2], which preferentially uses short- and medium-chain (C2–C**1**)  Additional file 1: Table S1. Plasmids and strains used in this study. Table S2. Primer pairs used in this study. Table S3. Homologous locus of vioAB in different Streptomyces genomes. Figure S1. Relative yields for compounds 1–14 in different strains. Figure S2. Spectral data of 1. Figure S3. Spectral data of 2. Figure S4. Spectral data of 3. Figure S5. Spectral data of 4. Figure S6. Spectral data of 5. Figure S7. Spectral data of 6. Figure S8. Spectral data of 7. Figure S9. Spectral data of 8. Figure S10. Spectral data of 9. Figure S11. Spectral data of 10. Figure S12. Spectral data of 11. Figure S13. Spectral data of 12. Figure S14. Spectral data of 13. Figure S15. Spectral data of 14. Figure S16. Multiple-sequence alignments of VioA with selected type III PKSs. Figure S17. Site-directed mutagenesis study of VioA

Paper: PMC5898002
